Paper: PMC9647044 (part 2 of 2)
Source: Rummagene, which extracts columns of genes from supplementary tables. Genes are given as human symbols even where the study used another organism, and not in the table's order.

Column: mmc2.xlsx-kinome-Gene_name
Genes (250): EPHB2, GSK3B, PRKCQ, TAOK1, CAMK2D, CDK14, ADCK1, PKMYT1, TP53RK, PLK4, MAP3K5, BRD3, EPHB4, PIP4K2A, CAMKK2, CHUK, PRKACB, SIK3, PTK2B, CHKB, PRKCA, BMPR2, PIK3R4, PRKAA2, PRKACA, SRPK1, CDK9, NME4, EPHA6, ERN1, STK38, ULK4, CAMK1D, PFKP, STK25, PLK1, PRKCD, FN3K, ACVR1B, ACVR1, MAP2K1, SIK2, RPS6KA2, MAP2K2, PKN2, IKBKB, IPMK, CDC42BPB, LIMK1, NEK1, PIP5K1A, CSNK1G3, MARK4, STK11, CDK13, CDK16, MERTK, DDR2, PKN1, MAP3K3, PRKAA1, CDK7, PRKD3, SBK1, GRK6, BMP2K, CHEK2, AURKB, TRIM28, CAMK4, CLK2, MAPK15, CSNK2A1, CSNK1G1, DDR1, PIP5K1C, MASTL, CDK10, CSNK1A1, RET, PFKL, DCK, PKN3, MAP3K4, GAK, PDXK, STK3, CSK, GSK3A, CSNK1E, EGFR, CAMK2G, ARAF, AURKA, CDKL5, PIK3C2A, CDK8, ILK, ACVR2A, ATR, RIPK2, PASK, MAP4K4, NEK9, MAP2K3, MAP3K12, TNK2, TBK1, SRC, BRSK1, PRKX, DYRK1A, BRD4, AGK, TEC, MELK, PI4KA, MAP3K2, CDK19, RPS6KA6, MAP4K5, BRSK2, PTK2, MARK1, CDK1, DYRK1B, TGFBR1, CDK4, MAPK9, BRAF, MAPK8, PRKDC, MTOR, TLK2, IGF1R, MAPK3, AKT1, MAPK1, YES1, EIF2AK4, RPS6KA3, CHKA, STK33, MAP3K20, CLK1, MAP3K6, IRAK4, RPS6KA4, RPS6KB1, INSRR, MINK1, STK38L, STK36, STK35, STK4, PIKFYVE, STRADA, SLK, PAK4, STK32C, MAP2K6, RPS6KA1, ULK3, SRPK2, FYN, MAP3K1, MAST3, BMPR1B, ABL2, BUB1, PDGFRB, PDGFRA, IRAK1, MAP3K11, MAP2K5, DSTYK, ROCK1, SMG1, TTK, MAPK7, TLK1, STK10, KSR1, CDK5, EPHB3, LYN, DAPK3, CDK3, MYLK, HIPK2, CSNK1G2, MAPK11, TK2, TNIK, CDK2, RPS6KA5, FGFR1, PRKG1, STK24, WEE1, PRKD2, FN3KRP, MAPK14, FASTKD5, NEK2, EIF2AK2, NLK, CDK6, TESK1, PRKACG, NEK3, BMPR1A, CSNK1D, BCKDK, MAP4K3, PIP4K2C, PIP4K2B, MAPK10, CSNK2A2, NTRK1, PAK5, MARK3, CDK17, ADK, LATS1, MAP2K4, ATM, ACVR2B, TYK2, TAOK2, OXSR1, INSR, ABL1, DMPK, MARK2, RIOK2, FER, ALK, ROCK2, LIMK2, EIF2AK1, JAK1, CDC42BPA, PIK3C3, AAK1, EPHA2, CHEK1, PHKG2, MAST1, CAMK2B

Column: mmc2.xlsx-surfaceome-Gene_name
Genes (2004): LLGL1, AKAP17A, NES, ANXA2, MGAT1, NEFL, XYLT2, PROM1, IGSF9, RPL28, SNRPD2, HDHD5, SLC8A2, SLC44A1, PRPF4, CTNNB1, GPC2, DHX9, RTN3, NARS1, CKMT1A, HNRNPAB, CHST12, LARS2, SLC1A5, PSMA5, MRPL4, ALDH9A1, CTNNA1, SDK1, RPL7A, TMX4, MRC2, COX6C, AP2A1, TUBA1A, SFPQ, CDC50A, H1-2, MSH2, TMT1A, RPN1, ANTXR1, RPS7, VMP1, MRPS7, RCN1, PDK3, MAN1B1, TSPAN9, PTPN11, NOC3L, RPL9, AIFM1, PCNA, RNMT, PSMC4, RPL35, SOAT1, NME4, MGAT5, SYNPO2, PRRT4, UTP3, RRP9, UBTF, RAB5C, RBM28, SRSF11, ZNF326, EIF4A3, MANEA, POGLUT2, CHRM3, CCT2, CD58, CNNM4, TAF15, GPC6, CHGA, TTYH3, MACROD1, HNRNPA2B1, DIDO1, COX4I1, LRRC8C, GPATCH4, ABCF2, PRAF2, RPS2, PTPRF, SSB, FAF2, SCARF2, NDUFB11, PIGG, CPVL, MAOA, APMAP, RRM1, FAM20B, TXNRD1, NUP93, GOT2, MME, OXCT1, LRRC8B, H4C1, ZMPSTE24, GLG1, AP3B1, SMC4, ATP5PB, CYP51A1, SCO2, RAB3A, LAMP1, PDIA3, SUSD2, HSPD1, NCAM1, RPRD1B, ALDH18A1, DBN1, EPHB4, LRPPRC, RMND1, DPM1, QSOX2, UBA1, MAP1B, IDH3A, MRPS25, RCC1, LGR5, PIGS, SEMA4C, CHCHD3, HCCS, SMARCC2, EEF2, CABLES2, PRSS12, SERINC1, CDON, CPSF6, MPDU1, HNRNPK, ISLR, RACK1, TMEM205, RHBDD2, SSBP1, RTRAF, LYPLA2, ITM2B, RPL27A, ATP2A2, TXNIP, ATRN, SLC25A20, CS, SLC7A5, OCIAD1, EIF3E, SLC38A10, FZD7, SLC25A5, MYH9, IGSF1, XAB2, NDUFB7, EXOSC10, SARS2, PANX1, B4GALNT1, GNAO1, SLC30A1, EMC2, MRPS5, ATP5PD, GTPBP3, CDC37, PAICS, MARCKS, PSMC2, MRPS2, NCAPD2, EXTL3, RPLP1, DDX5, SRP68, TCOF1, HNRNPM, RAB18, NHP2, UMPS, ELOC, PPIA, LAP3, PPIB, ROBO2, HNRNPA0, LGALS3BP, FLNA, CCDC134, MRPL14, CTPS1, MAN1A2, PMPCB, CHD4, CLMP, PLPP3, RBBP6, SQLE, ERLIN1, PABPC1, GNL3, COLEC11, CD200, ACO2, DCHS1, LPGAT1, RPS15A, NIPSNAP1, DDX46, RAB21, TMEM87A, CLIC4, DDX6, MAN1A1, MFGE8, POMK, ATP2B4, DHRS7, GNPAT, PCYOX1, PTPRU, PRP4K, ACAD9, CLTC, MTX2, STXBP1, MAN2B1, WDR26, HM13, GPAT4, CYC1, MARCHF5, FAM171A2, AGPAT5, U2AF2, HSD17B10, PIGT, MRPL15, BTD, GPC3, HAX1, PIGO, XRCC5, ARF5, TUFM, ALDH3A2, HDAC2, IARS1, FAM3C, MTRF1L, EIF3A, GART, CBS, TENM3, RPL18, RRAS2, ITGA2, RSRC2, AGPAT1, PSMA4, PODXL2, CISD2, SLC26A2, SEL1L, HDLBP, NAT14, NFS1, NAGLU, ENAH, PLOD1, DCTN2, ADCY6, PRDX5, ROR2, GNG8, GDI2, ACP2, PLXNA1, HYOU1, ETFB, RPL6, EPB41, TMEM43, POGLUT1, WTAP, SRSF7, RPS21, JAM2, YWHAQ, GANAB, SRP14, PYGB, NDUFS3, ATL3, RPS11, M6PR, AGPS, RSL1D1, PRNP, ATP13A3, RER1, TMPO, GNAQ, CRTAP, PIGK, LYAR, TRMT10C, CXADR, ERGIC1, SLC4A8, ZNF207, TMX3, TM9SF1, GNAI2, NAP1L4, PDCD4, PCOLCE, DNAJB11, DCAKD, SF3B5, DERL1, IFNGR1, FUS, DCBLD2, DSTN, POLDIP2, MYBBP1A, PSMA6, MAN2A2, BTN3A3, ANPEP, GPRIN1, MRPS22, RAD21, NOP2, PCYOX1L, ATP1B1, TMX1, KIF21A, ACACA, KPNA6, PRXL2A, SNRPF, SLC29A2, PI4K2A, XPNPEP1, PRDX3, RPL24, NCAM2, OS9, PPP2R2A, SLC25A10, HNRNPUL2, ELOVL1, NDUFS2, MRPS18B, RPF2, ADCY9, OGDH, HIBADH, PSMB4, HADH, RPN2, CNNM2, HADHB, HNRNPU, TIMM17B, GBA1, EMC3, SARNP, CLCN3, WFS1, RFTN1, CENPV, HNRNPL, RAB11B, CORO1C, C2orf72, MCM2, RPL13, MYORG, SDHA, UCHL5, RBM14, KIAA1549, COL6A2, CSGALNACT2, RPL3, SLC33A1, CTTN, PTPRA, VPS35, SELENOF, MRPL21, CTNND1, RPL7, NDUFB8, OPRD1, MRPL48, KPNB1, FAHD1, EIF3G, NDUFA13, SFSWAP, NSF, GXYLT1, YTHDF2, NUCB2, TSPAN14, ESYT2, PLPP2, MCCC1, COXFA4, NAT10, TOMM70, NOTCH2, ECE1, DARS1, ERLIN2, PSMC3, H3-3A, BCLAF1, DPYSL3, FLVCR1, RANBP1, ACOT9, TSPAN6, WBP11, EPB41L5, NDUFB6, TARS1, MGAT4B, PTRH2, SRSF3, ATP5MG, GLA, PDE12, TRA2B, SMC1A, MPZL1, XPO5, DDX39A, VASN, CDH2, TPST1, TMED9, ARCN1, NDUFA9, RPL15, CNTN4, ATP6V0A2, CHRNA3, SLC25A3, HNRNPH1, FGFR1, COPG1, ISYNA1, EIF3I, TMEM245, LGMN, PPT1, THSD7A, SUMF1, SLC5A6, PTK7, GOLIM4, GNG2, AHSA1, ALDH1B1, MCTS1, PSMD3, PDCD6IP, NIBAN2, CLGN, BTN3A2, PTPRS, THY1, UCHL1, COX5B, CLN3, RAB2A, DPYSL5, TLN1, TMEM106B, PFKL, MTA1, KHSRP, SRSF9, PSMB6, ITM2C, GALNT6, IPO5, ATP5MF, EXTL2, TFB2M, SARM1, PRDX4, FXR2, RAB13, DDX23, NNT, RAB1A, GALNT14, RCN2, L2HGDH, NME1, CNTN1, ECSIT, CWC22, MMP2, G3BP2, NOP10, TENM1, CYFIP1, EXOSC3, TXNDC15, CLPX, UGGT2, HARS2, CD276, BCS1L, RPS27, B4GALT4, CSNK2B, PCBP2, RPL30, PSMA1, VWA8, NSUN2, NOLC1, LEO1, RTCB, ADAM17, HSD17B11, PDIA4, CTR9, DYNLT1, HSP90B1, SGPL1, SLC29A1, RPL23, MATR3, SMARCC1, POFUT4, FXYD6, NPM3, SLC18A1, BST1, SRRT, GNB1, BOP1, PARK7, OXSM, SEC63, JAK1, CRELD1, CAPZA1, SMC2, GNPTAB, ILF2, PTCD3, DKK1, CADM2, NDUFA12, TMEM108, CAPZB, SDC1, PSMD6, ACAT1, RBM39, CADM1, SRP54, GNA13, IPO7, BCAP31, LMF2, GTPBP10, PSMD2, RAB32, ZDHHC5, MFAP1, FAM234A, ERH, DLAT, LNPEP, ATP6V0A1, NEGR1, PLXNB1, PDGFRA, ACP3, CNPY3, UQCC1, NCKAP1, ALK, MBOAT7, SELENON, VKORC1, SYNCRIP, FAM234B, FAM162A, CPT1A, PPOX, BSG, NUCLEOLIN, PFN1, AFG3L2, MCCC2, DPY19L1, DLST, DCTN1, MRPS17, PC, RPS20, TMEM115, APOOL, RPL12, EIF2S2, CTHRC1, SRP9, ACOT7, ARL6IP4, MTX1, FRAS1, SEPTIN6, PCDHB3, SRRM2, PDCD11, RSRC1, PCDH1, DNAJC13, NDUFS1, TXNDC5, IMPDH2, FAM163A, MRPL19, NOP58, MED19, NLN, HNRNPA3, ALG5, RHEB, PTPRG, COPA, LRFN3, PIGU, PNPT1, RABL6, THOC6, CRIP2, NIPSNAP2, CD151, SLC39A6, KTN1, SUPT16H, LAMB1, TECR, SPNS1, ADAM9, MDC1, RUVBL1, SF3B4, OGFOD3, NCBP1, GGH, STK11IP, YWHAE, VDAC1, MRPL12, IPO4, SCAF4, PDGFRB, MTDH, FKBP8, RPS3, BOLA2, CNPY2, DNAJA1, SART1, ETFDH, TMED1, SLC38A2, SACM1L, DUT, FLRT3, PRDX2, PSMB5, TMEM94, AP3D1, POGZ, NAP1L1, SLC20A1, SUMO1, LMNB1, PRPF19, NASP, ANXA5, LDHB, ARHGEF2, TOP2A, DDX42, SMPDL3B, MRPS31, DPP7, BUB3, SDC2, BCL2L13, LMNA, ACBD3, ABCD3, SLC25A24, NT5DC2, CTSC, HSD17B12, ERGIC3, MIF, CD99L2, NDUFA2, MDH2, DDX17, MYO1C, RGMB, UBA2, CDIPT, PPIG, PSMD12, PCMT1, SLC30A9, STIP1, MMP15, POLR2B, SRC, ME2, SELENOI, ERO1A, SCAF1, ANTXR2, DDX28, PLBD2, OXSR1, MRPL10, UXS1, YWHAH, SMC3, LDLR, ERMP1, LDHA, CBX5, ATP6AP1, NAALAD2, ITGA9, AP1M1, SPTLC2, FADS2, G3BP1, PPA1, MCAM, RSBN1L, UGT8, PPIH, SLC44A2, ZC3H18, ACTR1A, SLC25A1, GNAS, PON2, RAB8A, KDM1A, MRPL37, DHX30, FKRP, FKBP7, SHISA4, SNRPA1, TRIP12, TMEM259, ALDH7A1, RALY, DNAJC11, GFM1, LEMD2, MEGF8, MRPS27, RBM17, ALDH6A1, PVR, DAD1, TRMT61B, LRRC4B, B4GALT3, HS2ST1, TSFM, CPNE3, CLYBL, PGRMC2, RFC4, SDR39U1, SAFB, LBR, CPSF3, TMIGD2, PCBP1, ABCB1, AHCY, LRRC59, CDC27, EPRS1, MYEF2, CDS2, ARL1, SUCLG2, DBH, CTBP2, ZC3HAV1, FLOT2, MFN1, PLAUR, TCTN3, FERMT2, NEO1, RAD23B, SDCBP, SLITRK6, RPL18A, GOLM2, ARF6, DNM1L, SLC25A6, SPTBN1, PRKDC, ADAM22, PDHB, B3GLCT, SEPTIN9, SKP1, ERP29, SNRPA, GALNT16, MRPL50, EIF3D, PRMT1, CD47, LIMA1, NELFB, WASHC4, TENM4, TOP2B, ACVR1, RNF150, TMEM63C, C1orf35, MOGS, FASTKD5, PRDX6, XRCC6, RDH11, LSM5, DDB1, PYCR2, RPS15, NARS2, TPM3, GNS, SLC20A2, LRRC57, PAF1, SMU1, SF3A1, NCSTN, COX15, ATP7A, P4HB, EEF1E1, DLG1, GPR107, IDH2, ABCB6, ATP6AP2, ADGRL1, BCAM, VGF, XPO7, TM9SF3, CDC42, BAZ1B, PGAM1, DPYSL2, MARCKSL1, ABCC1, RET, DIS3, ACOX1, DAG1, SAP18, FXR1, PDK1, ERP44, ASAH1, VAT1, RHOT2, SAMM50, KHDRBS1, SCP2, MRPS21, MCM3, ELAVL1, PSMD14, LRP4, PRPF6, PGAP1, CCT8, TOR1AIP1, CBARP, TFRC, B3GALT6, SCAMP1, ADAM23, HIGD2A, SLC25A13, SLC7A1, MRPL23, SNRPD1, VLDLR, CCDC51, TMEM132A, DDX50, SLC25A4, RPS8, SLC52A2, EFNB2, VDAC3, DNM2, ADAR, PFAS, CTSD, FKBP14, RPS25, H1-0, RPL13A, YES1, PTBP1, SNRPB2, XRN2, ITGAV, LONP1, ERLEC1, ST3GAL6, PEX14, NF1, TMX2, MTCH2, IL17RD, LUC7L2, RPS3A, RAB14, RPS5, COPB2, RPL31, ETF1, SEPTIN7, GNB4, FKBP9, RAB39A, EIF3B, FAR1, GAR1, PSMC5, SLC39A14, DEK, ACTL6A, NOMO1, TAOK1, LRFN1, BTN2A1, HS6ST2, CLPP, ANK2, THOC2, DLK1, PCK2, UFSP2, MRPL40, LRFN4, RCL1, RPS17, TMED7, NEFM, NUP214, PTPRK, NDUFB2, CD59, NXF1, ATAD3A, GTPBP4, TRPM4, EGFR, GATB, SCO1, RPL35A, CUX1, TMEM33, POLRMT, GLO1, CLPB, DDX21, NPEPPS, LRPAP1, SF3A3, TSPAN18, DLD, ITGA6, CRYZ, EMD, EPHA2, ATP11B, KCNH2, MTFP1, MIA3, EIF2S1, NECTIN3, TNPO3, P3H3, CASK, PPM1G, SRSF6, RTF1, MCM4, SLC16A1, ATL1, MTHFD1, HSPA4, SURF1, ALG1, SEC61G, NDUFV2, STEAP3, DNAJA2, GLT8D1, UBE2M, CPSF7, LMAN2, DHX8, NDUFB10, RAB1B, IGSF3, SHMT2, GRSF1, AQR, PSME1, ADAM15, PRPF3, SLC8A1, CD248, EPHB2, SLC25A40, SLC39A10, TPBG, TBC1D10B, AARS2, GNPTG, SV2A, DDOST, SERBP1, DDX47, ACADVL, SPCS2, ARPC2, NOP56, HCFC1, RPL21, PRCP, ARMC10, FLAD1, LMAN1, NPC1, NAMPT, CERS2, PKM, PPA2, SNX27, SSR1, NECTIN1, SYPL1, MCOLN1, TMED4, ETFA, CD81, NSDHL, LUC7L, PGK1, C7, SNW1, UNC5C, STIM1, SLC8A3, PDS5A, RBM15, SLC27A4, TMEM109, ABHD10, PCCA, TRIM28, RAC1, RTN4R, CD320, CTPS2, ATP11C, STOML2, ALYREF, MPC2, PDPR, CLIC1, EMC1, PNPLA6, CHPF, AHNAK, NDUFS6, RPL19, PSMB2, MACROH2A2, CADM4, ABCC4, UQCRC1, DOCK7, SCRIB, RPL23A, LUC7L3, RRP1B, MRPL44, RPL8, SLC1A4, LMNB2, ABCC5, EMG1, FHL1, ACOT1, NDUFS4, JAM3, ATP1A3, ISLR2, IPO9, PHOX2A, PPP1R10, C2CD5, PHIP, FLOT1, TMEM119, FBL, BCAS2, POFUT1, APLP2, SDF2, ASTN2, COLGALT1, ISOC1, ACTN1, RAB7A, TTC17, KIF5B, ADCYAP1R1, RPS6, CD63, AP2B1, CLPTM1L, TCAF1, GNG4, TBL2, TIMM50, TPR, ALDOA, CNP, RAB3D, CTNNA2, SFXN3, SRRM1, PGRMC1, TUBA4A, MTHFD1L, MGST3, GPAA1, RFC3, HNRNPH3, EDEM3, CNNM3, RPSA, SORD, EMB, SEC23B, SIN3A, PGD, CPD, HP1BP3, PSMB1, SRSF1, RPS9, SLC27A3, CBR1, DCX, XPOT, CANX, MOXD1, RNH1, SF1, SNRPE, HSPB1, SON, GDAP1, CACNA2D2, FUBP1, FSCN1, PHB2, XPO1, NCLN, PUM3, NUP210, MT-CO2, EIF3F, DDX1, KDELR1, ARHGDIA, SRSF2, PLD3, CD9, EIF2AK2, PPIC, NDUFAF2, PTDSS1, FASTKD4, LSS, RPS4X, HPRT1, ROBO1, RECK, H1-5, PUS1, LRRC47, MELTF, PARP1, PLCB3, G6PD, SLC25A12, PLOD3, ACTB, GPI, SLC4A7, DDX27, MYO1B, HSDL1, HNRNPD, FOXRED1, FAT1, PAFAH1B2, SMPD4, TOP1, ARGLU1, WARS1, SCCPDH, C1QBP, PHF6, HACL2, TXN2, PPP1CC, PRPF8, CAPN5, MRPS35, DPYSL4, CHERP, NSMCE4A, ATP2C1, HSPA5, DAP3, COPB1, RPL27, ARL2, MAGT1, PDIA6, PSMC6, HNRNPR, RPL32, PRPF31, JUP, DYNC1LI2, RBM25, DECR1, HNRNPF, NAXE, ROR1, TMEM165, MIMS1, NDUFA8, MCM6, COPE, USO1, SDF4, EFNB1, POLR1G, SEC61A1, RPL17, MAVS, ABCE1, NDUFB3, PLXNA2, NUP155, ITGB1, TOR1AIP2, ACADM, GFRA3, GALNT2, NDUFS8, TMEM62, PSMA2, DYNC1H1, KITLG, RPL38, MXRA8, NDUFB1, KIAA0319L, ANP32B, EZR, EIF3L, CCT7, HACD3, PBRM1, TMEM167A, FIP1L1, TAGLN2, DNAJC3, API5, SLC2A1, HEXB, EBNA1BP2, VCP, CBX3, XPNPEP3, H1-10, MT-ND5, SLC23A2, PLXNB2, GMPS, MRPL43, YARS2, CKB, ECH1, CHID1, HSPH1, ACTR2, GAPDH, CARHSP1, ABCB7, STAG2, CDK1, S1PR2, TCP1, IGSF9B, CCT5, USP10, OPA1, SRP19, DARS2, RPL5, PSME2, ESYT1, CAAP1, PDLIM5, SPRY4, MACROH2A1, CAPRIN1, RBM26, TMTC3, PRPF40A, MANEAL, GSTP1, AUP1, ADD1, POMGNT1, HSD17B4, SUN1, SRSF4, COQ6, CRMP1, PRDX1, KPNA4, SORL1, RAB5B, MAP4, RPL10A, APP, UQCRC2, MCM5, MRPL28, SNRNP70, BLVRA, CPSF1, P3H1, ADGRL2, SLIRP, MGAT2, ENO1, FAM174A, PHGDH, PSMC1, ITGB3, ANXA6, LEPR, GRPEL1, ATP8A1, NDUFA5, FKBP2, SLC38A1, MRPL24, COPG2, PDHA1, FH, LPCAT2, SCAMP3, ACTN4, PRKAR2B, ENG, HSP90AB1, COQ3, PNN, TKT, ACAA2, TARS2, LETM1, ACSL3, SUCLA2, TUBB, LRWD1, RPL10, ATP6V1H, SORT1, CLN5, CD44, SLC12A2, ABHD12, DNAJA3, RUVBL2, OTUB1, HEXA, SLC25A22, PUF60, SHOC2, PLXNA3, TRAP1, TUBB2B, CDK5, P3H4, POGLUT3, UNC5B, PSMA3, CDH11, RPLP2, ECHS1, SLC25A15, YME1L1, ATP5F1C, CHPF2, CNN3, COX6A1, BUD31, DHCR7, RBBP4, ALPL, SURF4, HADHA, RPS12, GPC1, RPS16, MRPS34, NONO, MRTO4, NUP160, SSRP1, FARSA, MCM7, BAZ1A, SLC25A11, TPP1, KPNA3, STT3A, SEC22B, GNAI1, NOC4L, FOXRED2, PCDHB14, TMEM63B, ATXN10, PGAM5, HNRNPDL, CPOX, EFTUD2, TMCO1, RPRD1A, SEZ6L2, RAB10, ARPC4, TMEM9, RPL14, MRPS16, IMMT, PLXNA4, AK3, IGSF8, TOMM22, RAD50, TMEM126A, GLRX3, CRNKL1, PLTP, MAN2A1, ADGRA3, HSPA13, P4HA1, EIF5, CPT2, GLDC, MRPS26, GALNT7, IQGAP1, ARPC3, RAB35, SF3B3, YWHAG, LRP6, DDX18, IGF1R, RPS14, AIMP2, CCT6A, CALR, ADCY7, CSE1L, RTL1, ATP2B1, DISP2, GNA11, CD46, AK2, TUBB3, PCDHGC3, ATAD1, PFN2, RPL22, NLGN2, RNPS1, CACNG4, NPTN, SCARB2, FAM120A, RMDN1, MGRN1, THEM6, ANO6, VDAC2, ATP5F1A, NUP133, SLC35B2, NUMA1, MRPL2, UBXN1, NDUFV1, SLC3A2, FTSJ3, PACC1, SREK1, CDC5L, CKAP5, SSR4, AGK, PHB1, ISOC2, ALG9, SRPRA, EEF1G, GOLT1B, PYCR1, COMT, NOC2L, PES1, NDUFA6, ITGA7, TMEM181, ARL6IP5, GTF3C2, TGOLN2, B3GAT3, STRA6, H3C15, KPNA2, IGF2R, CFL1, THRAP3, SMARCA5, NRCAM, CCT4, ABCF1, SNIP1, ZC3HAV1L, RAB2B, DHX15, U2SURP, CUL1, LSAMP, TMED10, GLYR1, LRRC8D, SPPL2B, NAPA, ATP1B3, MMP16, YARS1, HSPA8, MRPS30, TMEM51, GPD2, SPTAN1, DPF2, LRP1, EIF4G1, RBM42, PIGN, DNAJC10, MT-ND1, GALNT1, VIM, HNRNPH2, DYNC1LI1, OAT, ECI1, NCAPG, ADCY3, GOLM1, TNPO1, ELOVL5, CCDC47, CALU, LRRC8A, ATL2, TES, DCXR, PRKAG1, MRPL9, ATAD3B, AP2M1, BRD2, GNB2, PSMD13, SMARCA4, TEX10, HNRNPUL1, SERPINH1, ERAP1, ABHD11, CYB5R3, ITGA3, RHOG, BRD7, EPHB3, ACADSB, ERBIN, PSAP, ACLY, RARS1, INA, NFASC, MDH1, NDUFB9, USP5, GNG12, CNTNAP1, NENF, PCCB, GSTK1, AP2A2, RELL1, ADRM1, RPL37A, IARS2, PBXIP1, ATP5PO, L1CAM, TUBB4B, MRPL16, VKORC1L1, ADAM10, SEC11A, CCT3, STT3B, KIAA2013, IK, BRIX1, SLIT3, SRPRB, FZD2, POMT2, EMC7, ITGB5, VAPB, NPM1, SNRNP40, ARSB, AAAS, HMGB2, LAMTOR1, TARDBP, TOR3A, NRP2, CORO1B, ATP1A1, WDR3, ARF4, NACA, DERL2, ACIN1, SEC24C, MALSU1, SYMPK, GNAI3, BCAT2, KAT7, STXBP3, CCAR2, RRP12, FASN, GTF2I, UBAP2L, TFAM, GCSH, NRAS, DOLPP1, MRPL49, LAMC1, SLC19A1, YWHAB, EIF5B, HNRNPLL, MRPS9, SEMA4D, FKBP10, NOL6, NT5E, NDUFA10, SDHB, TM9SF2, MTA2, GNL1, YBX1, CELSR2, MAGED2, TMEM237, SLC5A3, NUP205, SND1, USP39, ATP6V0D1, RPA1, ITPA, MICOS13, UBQLN4, PTGFRN, VARS1, FDXR, LAMP2, NUCB1, SUCLG1, PLCB4, TNFRSF10B, EMC10, SLC37A3, DDX39B, CAT, RPL4, ITGA4, NDUFAB1, MT-CO1, IDH3B, ALCAM, B4GAT1, RAN, RPL26, CAND1, ACE, SYP, ST3GAL4, ASIC1, ILF3, U2AF1, CAP1, USP7, FEN1, POPDC1, SLC12A9, ADD3, CACNA2D1, LCLAT1, HSPE1, DDR2, ATP6V1A, GAA, SF3A2, OXA1L, GGT7, NDUFAF7, SEC61B, TM9SF4, SNRNP200, RTN4RL2, SORCS1, GLB1, IKBIP, TP53BP1, FZD1, MRPL46, RHOA, UGGT1, SF3B1, PSIP1, EIF3M, CHST14, TPI1, HSDL2, ATP13A1, VAPA, LPCAT1, SUMF2, ARID1A, LGALS1, TUBB6, HIBCH, GATAD2B, ACAA1, LAMA5, ERGIC2, SEC62, FUCA1, RCC2, FKBP4, DKC1, COX5A, PRPF38A, GLS, TCERG1, ASPH, TSLIG3B, POMGNT2, CLPTM1, SPCS3, FAM171A1, HUWE1, SNRPD3, ZC3H4, SLC12A4, NUP85, RNASET2, RPL11, MT-ND4, MRPL47, MYH10, P4HA2, XXYLT1, BRD3, SRP72, BRD4, SLC6A6, EEF1D, POR, PWP2, RTN4, GALNT13, PLEC, TMEM97, EFNB3, SLC26A6, LRP8, PRKCA, EEF1A2, TTN, EXOC4, AKR1B1, ACTR3, IGLON5, FARP1, MRPL41, TOR1A, MSH6, COQ5, POLG2, ALDH2, NUDT21, MYADM, PABPN1, SLC7A6, RTN1, CTSB, NDUFS7, INSR, SEPTIN11, GPC4, NDUFAF1, MYL6, FLNB, BPNT2, SAR1A, DRG1, PFKM, OSBPL8, PRMT5, ADGRA2, RPS19, ITFG1, CLDND1, SFXN1, GLMP, NECTIN2, TXNDC12, H6PD, SPTLC1, MRPL55, MINPP1, ARVCF, ETHE1, STX12, MRPL3, ACSF3, CANT1, EIF4A1, NDUFB5, PMPCA, LMBRD2, PSMD11, HK1, TPM4, SMCHD1, POFUT2, PRKAR2A, EPHX1, HMGCL, GCN1, SLC6A2, PPP2R1A, SMARCD1, MRPS15, TOMM40, GGCX, TOR1B, MANF, NUDC, COL4A2, MTREX, CNNM1, KARS1, YWHAZ, PXDN, CRELD2, CHSY1, CUL5, HDAC1, HSPA9, XPR1, ATP5F1B, BRD9, MTPAP, SF3B2, TIMM44, RPS24, CKAP4, RPS23, SYT1, BCHE, UBE2L3, COQ9, CNTFR, LYN, RPS13, IGF2BP3, PODXL, COL6A1, PRKCSH, LARS1, HSP90AA1, NDC1, ORC3, RBMX2, SLC31A1, ITGA1, PDS5B, PRPF38B

Column: mmc5.xlsx-FINAL_-_trimmed-gene
Caption: pull-down. Our analysis identified 96 proteins as putative sacsin interactors, including vimentin and vinculin (**Table S4**)  Table S4. Results of co-IP experiment in SACS KO neuroblastoma lines
Genes (95): RPS6, NUDC, ACTB, BAP1, TAGLN2, TKT, LMNA, FSCN1, YWHAQ, CDC5L, YWHAZ, INA, YWHAG, HSP90AB1, PJVK, MYH9, LDHB, PRPH, NUCLEOLIN, LMNB1, ACTA2, NEFM, DHX15, NEFH, VIM, TUBA1A, SLC7A5, HSP90AA1, LDHA, ATP5F1A, ENO1, DCD, MDH2, EEF1A2, HSPA1L, ACTN1, HSPA9, YBX1, DES, KPNB1, HSP90B1, CKAP4, EIF3B, SLC25A5, CCT8, SLC25A6, GFAP, PLEC, PDIA3, TPI1, ACTN4, BASP1, HNRNPH3, H2AC25, ANXA1, PHB2, EFTUD2, PA2G4, TPM1, FLNA, TPM2, CCT3, HNRNPD, TFRC, TRAP1, SLC3A2, DHX9, NONO, ACTG1, HNRNPA2B1, SFPQ, PHGDH, ALYREF, EIF5A, ALDOA, RPS3, NEFL, ANXA2, UBC, HSPD1, EEF1A1, UGDH, PTMA, HSPA5, EEF2, GAPDH, TUBA4A, VCL, HSPA8, PKM, PHB1, FKBP4, HNRNPK, LMNB2, TUFM
